Paper: PMC5753351
Gene lists read by software from the paper's tables and supplementary files (Rummagene). Names were converted to human gene symbols, whatever the organism studied; row order is not kept.

Column: gkx1112_supp.xlsx-Supplemental_Table1-HGNC_approved_symbol
Caption: source (SGD or P-POD), and an optional free text note to describe additional details (**Supplemental Table S1**)  Click here for additional data file
Genes (609): AARS1, ABCB7, ABCC1, ABCD1, ABCD2, ABCF2, ABHD5, ACAT1, ACO2, ACSBG1, ACSL1, ACSL3, ACSL4, ACSL5, ACSL6, ADI1, ADSL, AFG3L2, AGXT, AK1, AKR1B1, ALAD, ALDH2, ALDH3A2, ALDH4A1, ALG1, ALG10B, ALG12, ALG13, ALG14, ALG2, ALG3, ALG5, ALG6, ALG8, ALG9, ARF1, ARF4, ARF5, ARF6, ARPC4, ARV1, ASF1A, ASF1B, ATOX1, ATP2C1, ATP6V0A4, ATP6V1B1, ATP7A, ATP7B, ATPAF2, ATXN7, BCS1L, BECN1, BLM, BPNT1, BSCL2, BYSL, CA2, CAB39, CAB39L, CALM1, CALM2, CALM3, CALML3, CAMLG, CAP1, CAP2, CARS1, CBR4, CBS, CCNA2, CCNB1, CCNC, CCND1, CCNE1, CCNF, CCNH, CCS, CD109, CDC123, CDC14A, CDC34, CDC40, CDC42, CDC50A, CDC7, CDIPT, CDK1, CDK2, CDK3, CDK5, CDS1, CDS2, CENPA, CERS2, CERS4, CHEK2, CIAO1, CIAPIN1, CIB1, CKS1B, CKS2, CLCN3, CLN3, CMPK1, CNBP, CNDP2, COASY, COPG1, COQ10A, COQ2, COQ4, COQ5, COQ6, COQ8A, COQ9, COX10, COX17, COX18, COX6B1, CPOX, CRCP, CTNS, CTPS1, CTPS2, CUL1, CYC1, CYP51A1, DBF4, DBR1, DCAKD, DCP2, DDIT3, DDOST, DDX39A, DDX39B, DDX3X, DDX51, DEPDC5, DHDDS, DHFR, DHODH, DHPS, DHX15, DHX38, DHX8, DIMT1, DIS3, DLD, DNA2, DNAJA2, DNAJB11, DNAJC2, DNAJC3, DOLK, DPAGT1, DPM1, DR1, DRAP1, DTYMK, DUS2, DUT, EBP, EDEM1, EEF1B2, EIF1AX, EIF2B1, EIF2B2, EIF2S1, EIF2S2, EIF2S3, EIF3G, EIF3J, EIF4A3, EIF4E, EIF5, EIF5A, EIF5B, EIF6, ELAC2, ELOVL1, ELOVL3, ELOVL7, ELP3, ELP4, EMC4, EMG1, ERCC2, ERO1A, ETF1, EXO1, EXOSC1, EXOSC2, EXOSC4, EXOSC9, FBL, FDFT1, FDX2, FECH, FEN1, FKBP1A, FKBP2, FLAD1, FTL, FTSJ1, FXN, G6PD, GALE, GALK2, GBE1, GCH1, GCK, GDF1, GDI1, GDI2, GET1, GFER, GFPT2, GLRX5, GLUL, GNB5, GNL2, GNPNAT1, GOLPH3, GOLPH3L, GPAA1, GSK3B, GSS, GTPBP4, GUF1, GUK1, HACD1, HACD2, HARS1, HCCS, HINT1, HLCS, HLTF, HMBS, HMGCR, HRAS, HSCB, HSD17B12, HSD17B4, HSD17B7, HSF1, HSP90AA1, HSP90AB1, HSPD1, IARS2, ICMT, IDI1, IPO5, IPPK, ISCA1, ISCU, ITPA, KARS1, KAT5, KDSR, KRR1, LARS1, LARS2, LCP1, LDHA, LDHC, LETM1, LIG1, LLGL1, LPIN1, LPIN2, LPIN3, LSM4, LSM5, LSS, LTO1, LYRM7, MAGT1, MAP3K4, MECR, METAP1, MGMT, MLH1, MLST8, MMS19, MNAT1, MOCS3, MPC1, MPG, MPV17, MRPL12, MSMO1, MT-ND4, MTHFR, MTO1, MTREX, MVD, MVK, NAA10, NAA15, NAA30, NAA35, NAA60, NAF1, NAT10, NCS1, NDC80, NDOR1, NF1, NFYA, NHP2, NIP7, NMD3, NMT1, NOL6, NOP10, NOP2, NPC2, NSDHL, NSUN2, NUF2, NUP42, NUS1, NUTF2, NXF1, NXT1, OAT, OPA1, ORMDL3, OSGEP, OXA1L, OXSM, PAM16, PAPSS2, PARL, PCK1, PCYT2, PDE4A, PDE7A, PDPK1, PEX13, PFKM, PFN1, PFN4, PGK1, PGK2, PGM3, PI4KB, PIF1, PIGB, PIGF, PIGK, PIGL, PIGO, PIGV, PIGZ, PIN1, PINX1, PIP5K1A, PIP5K1B, PKLR, PLK1, PLK3, PLS3, PML, PMS1, PNP, POLB, POLD2, POLG, POLH, POLL, POLR1A, POLR2E, POLR2F, POLR2G, POLR2H, POLR2I, POLR2K, POLR2L, POLR3D, POLR3F, POLR3K, POP4, PPA2, PPCS, PPP1CA, PPP1CB, PPP1CC, PPP1R7, PPP6C, PRKCE, PRKCH, PRKG1, PRMT5, PRPF19, PRPF38B, PSMA1, PSMA3, PSMA5, PSMA6, PSMA7, PSMB2, PSMB3, PSMC1, PSMC2, PSMC3, PSMC4, PSMC5, PSMC6, PSMD1, PSMD11, PSMD12, PSMD13, PSMD14, PSMD2, PSMD3, PSMD6, PSMD7, PTEN, PTGES3, PYCR1, RABGGTB, RAD21, RAD50, RANGAP1, RANGRF, RARS2, RASGRF1, RBM28, RBX1, RCC1, RER1, RFC5, RFK, RFT1, RGS16, RGS5, RHAG, RHCG, RHOA, RIDA, RNF7, RNGTT, RP2, RPF1, RPF2, RPIA, RPL10, RPL27A, RPL30, RPL5, RPLP0, RPN1, RPP14, RPS13, RPS26, RPS27A, RPS5, RPS6KB1, RPS6KB2, RRAGA, RRAGB, RRN3, SBDS, SC5D, SCO1, SDHAF2, SDHB, SEC11C, SEC13, SEC61A1, SEC61G, SEC62, SEM1, SGK1, SGK2, SGPP1, SHQ1, SIRT1, SKP1, SLC19A2, SLC25A12, SLC25A13, SLC25A15, SLC25A16, SLC25A20, SLC25A28, SLC25A3, SLC25A32, SLC25A38, SLC25A4, SLC27A2, SLC27A4, SLC31A1, SLC9B2, SLU7, SNRNP70, SNRPD1, SNRPD2, SNRPE, SNRPF, SNU13, SNW1, SOD1, SOD2, SOS1, SPG7, SPTLC1, SQLE, SRD5A3, SRPK1, SRPRA, SSRP1, STX16, STX5, SUB1, SUGT1, SUMO1, SUPT4H1, SUPV3L1, TAF9, TARS1, TBP, TECR, TFAM, THADA, THG1L, TIMM13, TIMM22, TIMM8A, TMEM165, TOLLIP, TOP1, TOP2A, TOP2B, TP53RK, TPI1, TPK1, TRAPPC1, TRAPPC2, TRAPPC2B, TRIT1, TRMT112, TRMT5, TRMT6, TRMT61A, TRMU, TRNT1, TTC4, TTI1, TUSC3, TXNL4A, UAP1, UBE2A, UBE2B, UBE2I, UBE2K, UBE2R2, UBE2V1, UBE2V2, UBL5, UFD1, UGP2, UNG, UPF1, URM1, UROS, USP14, USP36, USP6NL, UTP15, VAPA, VARS2, VBP1, VCP, VDAC1, VDAC2, VDAC3, VPS35, VTI1A, WARS1, WAS, WRN, YAE1, YARS1, YIPF5, YKT6, YME1L1, YTHDF2, ZDHHC1, ZDHHC11, ZDHHC12, ZDHHC14, ZDHHC15, ZDHHC16, ZDHHC17, ZDHHC2, ZDHHC20, ZDHHC21, ZDHHC3, ZDHHC5, ZDHHC6, ZDHHC7, ZDHHC8, ZDHHC9, ZMPSTE24, ZPR1

Column: gkx1112_supp.xlsx-Supplemental_Table1-HGNC_ID
Caption: source (SGD or P-POD), and an optional free text note to describe additional details (**Supplemental Table S1**)  Click here for additional data file
Genes (614): AARS1, ABCB7, ABCC1, ABCD1, ABCD2, ABCF2, ABHD5, ACAT1, ACO2, ACSBG1, ACSL1, ACSL3, ACSL4, ACSL5, ACSL6, ADI1, ADSL, AFG3L2, AGXT, AK1, AKR1B1, ALAD, ALDH2, ALDH3A2, ALDH4A1, ALG1, ALG10B, ALG12, ALG13, ALG14, ALG2, ALG3, ALG5, ALG6, ALG8, ALG9, ARF1, ARF4, ARF5, ARF6, ARPC4, ARV1, ASF1A, ASF1B, ATOX1, ATP2C1, ATP6V0A4, ATP6V1B1, ATP7A, ATP7B, ATPAF2, ATXN7, BCS1L, BECN1, BLM, BPNT1, BSCL2, BYSL, CA2, CAB39, CAB39L, CALM1, CALM2, CALM3, CALML3, CAMLG, CAP1, CAP2, CARS1, CBR4, CBS, CCNA2, CCNB1, CCNC, CCND1, CCNE1, CCNF, CCNH, CCS, CD109, CDC123, CDC14A, CDC34, CDC40, CDC42, CDC50A, CDC7, CDIPT, CDK1, CDK2, CDK3, CDK5, CDS1, CDS2, CENPA, CERS2, CERS4, CHEK2, CIAO1, CIAPIN1, CIB1, CKS1B, CKS2, CLCN3, CLN3, CMPK1, CNBP, CNDP2, COASY, COPG1, COQ10A, COQ2, COQ4, COQ5, COQ6, COQ8A, COQ9, COX10, COX17, COX18, COX6B1, CPOX, CRCP, CTNS, CTPS1, CTPS2, CUL1, CYC1, CYP51A1, DBF4, DBR1, DCAKD, DCP2, DDIT3, DDOST, DDX39A, DDX39B, DDX3X, DDX51, DEPDC5, DHDDS, DHFR, DHODH, DHPS, DHX15, DHX38, DHX8, DIMT1, DIS3, DLD, DNA2, DNAJA2, DNAJB11, DNAJC2, DNAJC3, DOLK, DPAGT1, DPM1, DR1, DRAP1, DTYMK, DUS2, DUT, EBP, EDEM1, EEF1B2, EIF1AX, EIF2B1, EIF2B2, EIF2S1, EIF2S2, EIF2S3, EIF3G, EIF3J, EIF4A3, EIF4E, EIF5, EIF5A, EIF5B, EIF6, ELAC2, ELOVL1, ELOVL3, ELOVL7, ELP3, ELP4, EMC4, EMG1, ERCC2, ERO1A, ETF1, EXO1, EXOSC1, EXOSC2, EXOSC4, EXOSC9, FBL, FDFT1, FDX2, FECH, FEN1, FKBP1A, FKBP2, FLAD1, FTL, FTSJ1, FXN, G6PD, GALE, GALK2, GARS1, GBE1, GCH1, GCK, GDF1, GDI1, GDI2, GET1, GFER, GFPT2, GLRX5, GLUL, GNB5, GNL2, GNPNAT1, GOLPH3, GOLPH3L, GPAA1, GSK3B, GSS, GTPBP4, GUF1, GUK1, HACD1, HACD2, HARS1, HCCS, HINT1, HLCS, HLTF, HMBS, HMGCR, HRAS, HSCB, HSD17B12, HSD17B4, HSD17B7, HSF1, HSP90AA1, HSP90AB1, HSPD1, IARS2, ICMT, IDI1, IPO5, IPPK, ISCA1, ISCU, ITPA, KARS1, KAT5, KDSR, KRR1, LARS1, LARS2, LCP1, LDHA, LDHC, LETM1, LIG1, LLGL1, LPIN1, LPIN2, LPIN3, LSM4, LSM5, LSS, LTO1, LYRM7, MAGT1, MAP3K4, MECR, METAP1, MGMT, MLH1, MLST8, MMS19, MNAT1, MOCS3, MPC1, MPG, MPV17, MRPL12, MSMO1, MT-ND4, MTHFR, MTO1, MTREX, MVD, MVK, NAA10, NAA15, NAA30, NAA35, NAA60, NAF1, NAT10, NCS1, NDC80, NDOR1, NF1, NFYA, NHP2, NIP7, NMD3, NMT1, NOL6, NOP10, NOP2, NPC2, NSDHL, NSUN2, NUF2, NUP42, NUS1, NUTF2, NXF1, NXT1, OAT, OPA1, ORMDL3, OSGEP, OXA1L, OXSM, PAM16, PAPSS2, PARL, PCK1, PCYT2, PDE4A, PDE7A, PDPK1, PEX13, PFKM, PFN1, PFN4, PGK1, PGK2, PGM3, PI4KB, PIF1, PIGB, PIGF, PIGK, PIGL, PIGO, PIGV, PIGZ, PIN1, PINX1, PIP5K1A, PIP5K1B, PKLR, PLK1, PLK3, PLS3, PML, PMS1, PNP, POLB, POLD2, POLG, POLH, POLL, POLR1A, POLR2E, POLR2F, POLR2G, POLR2H, POLR2I, POLR2K, POLR2L, POLR3D, POLR3F, POLR3K, POP4, PPA2, PPCS, PPP1CA, PPP1CB, PPP1CC, PPP1R7, PPP6C, PRKCE, PRKCH, PRKG1, PRMT5, PRPF19, PRPF38B, PSMA1, PSMA3, PSMA5, PSMA6, PSMA7, PSMB2, PSMB3, PSMC1, PSMC2, PSMC3, PSMC4, PSMC5, PSMC6, PSMD1, PSMD11, PSMD12, PSMD13, PSMD14, PSMD2, PSMD3, PSMD6, PSMD7, PTEN, PTGES3, PYCR1, QARS1, RABGGTB, RAD21, RAD50, RANGAP1, RANGRF, RARS2, RASGRF1, RBM28, RBX1, RCC1, RER1, RFC5, RFK, RFT1, RGS16, RGS5, RHAG, RHCG, RHOA, RIDA, RNF7, RNGTT, RP2, RPF1, RPF2, RPIA, RPL10, RPL27A, RPL30, RPL5, RPLP0, RPN1, RPP14, RPS13, RPS26, RPS27A, RPS5, RPS6KB1, RPS6KB2, RRAGA, RRAGB, RRN3, SARS1, SBDS, SC5D, SCO1, SDHAF2, SDHB, SEC11C, SEC13, SEC61A1, SEC61G, SEC62, SEM1, SEPTIN7, SGK1, SGK2, SGPP1, SHQ1, SIRT1, SKP1, SLC19A2, SLC25A12, SLC25A13, SLC25A15, SLC25A16, SLC25A20, SLC25A28, SLC25A3, SLC25A32, SLC25A38, SLC25A4, SLC27A2, SLC27A4, SLC31A1, SLC9B2, SLU7, SNRNP70, SNRPD1, SNRPD2, SNRPE, SNRPF, SNU13, SNW1, SOD1, SOD2, SOS1, SPG7, SPTLC1, SQLE, SRD5A3, SRPK1, SRPRA, SSRP1, STX16, STX5, SUB1, SUGT1, SUMO1, SUPT4H1, SUPV3L1, TAF9, TAFAZZIN, TARS1, TBP, TECR, TFAM, THADA, THG1L, TIMM13, TIMM22, TIMM8A, TMEM165, TOLLIP, TOP1, TOP2A, TOP2B, TP53RK, TPI1, TPK1, TRAPPC1, TRAPPC2, TRAPPC2B, TRIT1, TRMT112, TRMT5, TRMT6, TRMT61A, TRMU, TRNT1, TTC4, TTI1, TUSC3, TXNL4A, UAP1, UBE2A, UBE2B, UBE2I, UBE2K, UBE2R2, UBE2V1, UBE2V2, UBL5, UFD1, UGP2, UNG, UPF1, URM1, UROS, USP14, USP36, USP6NL, UTP15, VAPA, VARS2, VBP1, VCP, VDAC1, VDAC2, VDAC3, VPS35, VTI1A, WARS1, WAS, WRN, YAE1, YARS1, YIPF5, YKT6, YME1L1, YTHDF2, ZDHHC1, ZDHHC11, ZDHHC12, ZDHHC14, ZDHHC15, ZDHHC16, ZDHHC17, ZDHHC2, ZDHHC20, ZDHHC21, ZDHHC3, ZDHHC5, ZDHHC6, ZDHHC7, ZDHHC8, ZDHHC9, ZMPSTE24, ZPR1
